Paper: PMC8047116
Gene lists read by software from the paper's tables and supplementary files (Rummagene). Names were converted to human gene symbols, whatever the organism studied; row order is not kept.

Column: Table_5.XLSX-FZD7_HIGH-Correlated_Gene
Caption: first retrieved since genes correlating with FZD7 expression had low correlation values (219 genes; **Supplementary Table 5**)  Click here for additional data file
Genes (213): PRKG1 PALM ADCY5 JPH2 PDZRN3 MPDZ ANGPT1 SLC22A17 PCDHB5 GPRASP1 ELN MYL9 SLIT3 TIPE3 MN1 ARMCX1 TMEM240 C1R ZFPM2 PDZD4 FAM110B ZDHHC15 PNMA8B KANK2 REM1 TNS2 CDO1 SMARCD3 SYDE1 PLPP7 ZNF423 PTGER3 ADGRA2 TNS1 TCF7L1 LTBP1 BHMT2 ANGPTL1 PTGIS METTL24 ATP1A2 JAM3 DACT1 SLIT2 CPEB1 RASL12 RECK ACTA2 AR CAVIN2 SCARA3 ENOX1 MGP KIAA1614 FXYD6 DDIT4L HOXA4 OLFML1 PNMA8A FBLN1 HSPA12B CLIP3 ATP8B2 DMD LAMC1 IRAG1 FERMT2 SALL2 TTC28 GUCY1A1 MYLK RUNX1T1 ROR2 TACC1 GLI1 EFEMP2 PLPP3 ST8SIA1 SPEG TUB KCND1 PLSCR4 ADGRD1 NAP1L3 ZNF853 RGMA FMN2 ZNF667 PAPLN SMIM10 MSRB3 KIF3C LGI4 MYOZ3 MAP3K12 MAP1A EVC2 MRGPRF CYBRD1 PODN ZNF362 SEPTIN4 CCDC8 FIGN IGFBP7 ISM1 LHFPL6 RNF150 EFEMP1 SUSD5 LTBP3 ZNF582 RBPMS2 ARHGEF25 PRICKLE1 FSTL1 CCDC102A GXYLT2 PDLIM3 STON1 FLNA ATP2B4 ITGA7 WTIP PABPC5 ZNF835 DPYSL3 EFHD1 LBH OLFML3 SPARCL1 SHE KCNA5 LIMS2 PRELP TGFB1I1 SOX10 HSPB8 CDC42EP3 PGR PDE1A EMILIN1 TRPC1 SCN2B NEFH ZCCHC24 CAVIN1 PKD2 ZNF471 GLIS2 PEG3 GALNT16 EVC BOC ZFHX4 ACSS3 VSTM4 SVIL CALD1 NUDT10 RBMS3 TAGLN GUCY1B1 GASK1B DACT3 FBLN5 CHRDL1 ATP1B2 S1PR3 PTCH2 USP51 APBB1 DZIP1 SMO ANKRD53 TRIM6 CAND2 RTL5 LRCH2 NACAD IL1R1 ITPKB ECM2 LGI2 ZNF135 INMT C1S TUBB6 RERG EFS BNC2 IGFBP4 NRK DAAM2 CPXM2 FBXL7 NDN ZNF677 AOC3 ZSCAN18 PYGM LMOD1 CRISPLD1 ZFP28 WWC3 DENND5A NFATC4 PABPC4L CGNL1 TCF4 CCDC80 ARHGEF17 FAM13C

Column: Table_5.XLSX-ROR2_HIGH-Correlated_Gene
Caption: first retrieved since genes correlating with FZD7 expression had low correlation values (219 genes; **Supplementary Table 5**)  Click here for additional data file
Genes (1498): MUSK TUBA1A SSC5D SHANK1 ADAM33 ANGPT1 SMOC2 ARHGAP24 CRLF1 ELMO1 FBLN5 ROBO1 BOC PHLDA3 CELF2 DENND5A RBMS1 PPP1R18 GNAL FAP NUMBL SLC8A2 GDF10 CXCL12 POU6F1 GREB1 IRF2BPL NALCN KLHL5 PPP1R14A GFRA2 KIF3C PDE1A ACSS3 CNGA3 CNN1 NRROS ADD2 MLNR LAYN PRTG FBN1 TMEM119 SNED1 PDZD2 GAPT DMD NCAM2 TIMP3 CCDC184 KIF7 SLC17A7 NTN3 CDH11 DEPP1 RBFOX2 CHRDL1 VENTX SAMD11 PHLDB1 HTRA3 FOXS1 ABI3BP GPBAR1 ACTG2 PLEKHO2 CD34 JAM3 SCN4B MAPT GUCY1B1 CEP112 RASL12 SYNPO RASIP1 DAAM2 FN1 LGI1 NTM CSGALNACT2 RERG TAFA4 HDGFL3 NPTXR ASTN1 SPEG MRAS ZFYVE1 PPM1F RNF122 WWC3 MYH11 RCAN2 MAB21L2 CHST8 SNCA NHLRC4 ATP1A2 EID1 KATNAL1 PDE8B TRIL ISL1 HOXB4 RAI14 CYS1 PRICKLE2 PCDHGA4 MAP6 CHRNB4 LOXL1 CTIF DCN PCP4L1 WNT9B CNPY4 NEFM HSPB2 ADAMTS1 INA SHE DDIT4L GJA1 RXRG FAT4 SELENOM TUBG2 NCAM1 CYP27C1 CTNNA3 MTUS2 UBE2E2 ISLR2 WTIP TECPR2 NRP1 HIGD1B AOC3 REM1 ATP2B4 PYGO1 DACT3 OLFML2B COL4A2 SUFU NXPE3 RIC3 ST3GAL3 LRFN5 HEYL FRZB FLRT2 SGCE CBX7 FIGN ANKRD53 SULT1C4 MARCHF2 ADAMTSL4 CTSF INMT SORCS1 RAI2 ACKR1 KCNN3 GRIK5 CHST15 GPX7 TSPYL2 EVA1B FAM229B TSPAN18 SALL2 MEF2A NIBAN1 GRIK3 PURG NMUR1 SYPL2 CD200 PDE2A BTBD19 CNTNAP1 PLXNA4 FLNA TWIST1 KCND1 CFL2 GASK1A AKAP12 SV2A SORBS1 EHD3 RSPO3 PCSK1 TTLL7 TMCC2 KCNMB1 CRTAP SNAP25 PKNOX2 SDC2 CHST1 RFTN2 MPDZ BACE1 RASSF2 EBF2 SCN1B DPP6 NXPH3 VPS35L NAP1L2 AGTR1 EBF1 THBS2 COL1A2 IGSF11 HSD11B1 RSPO1 FGD5 FEZ1 ZNF423 EMILIN1 ANGPTL1 ASB5 USP44 EPB41L3 PDGFC CHSY3 ABCA9 PCDHA3 SMTN FBXO17 ZNF365 HSPB6 DNAJB4 TMEM200B MICU3 ATP8A2 GDF5 ZNF610 PCDH10 RBP7 GREM1 PMP2 IL1R1 FLI1 HIC1 TLL1 SYNE1 GHR SOX5 SLC8A1 MEIS3 FAM124A LEFTY2 XKR4 S1PR3 ARL4D SERPINE2 GPC6 ENG THSD7B LTBP2 FAXDC2 ITIH3 LTBP1 FAM20A PDZRN3 SYT3 PTGFR SOD3 FBLN2 HS3ST3A1 POPDC2 FAM110B LMO1 ABCA1 RECK CMYA5 PCDH19 SLC22A17 CYP11A1 NID2 SYNDIG1 TAFA5 RAB3IL1 ZNF354C ZDHHC15 NPAS4 ENOX1 SMARCD3 THBS3 PPP1R3F IGFBP4 ARHGAP10 LOXL3 CLMP ANKRD35 RARRES2 AFAP1 AGPAT4 ARMH4 PARVA SMIM3 FAM107A PRND MARVELD1 ITGA11 CAMK2A DDR2 TLN1 MAB21L1 SEMA3G ANGPTL2 NRK B4GALNT1 GAP43 FBLN1 ABCB5 LDOC1 SOX10 TMOD1 GPM6A TCF7L1 FOXD3 BRSK1 NTN1 PCDHGB7 PRPH ECRG4 SCUBE2 PHKG1 SLC18A3 BMPR1B MSN EPHA3 AARD ADHFE1 NRXN1 MEX3B HOXA5 IGFBP6 COMP KIRREL1 PRUNE2 SORCS2 PDGFRA FGFR1 OLFML1 KCNK2 GPR17 ITGA5 PEG3 ARSB PLA2G5 RNF212 TSHZ3 FGF13 FSTL1 ARHGAP23 CSDC2 A2M PODN PAM FNDC1 TAMALIN PTPN5 LAMP5 LYL1 PHF21B ISLR RBPMS ST6GALNAC5 PCYT1B PPFIA2 KANK2 COL4A4 TCF4 GRIK2 F13A1 RGS4 LDB2 GAS1 HLX MFAP5 DSEL ZBTB20 SYDE1 EXTL1 TSPAN9 CPZ THSD7A CALHM5 ASB2 SGIP1 GFRA1 KIAA1755 RAB9B SMAD9 VCAN PBX1 PCBP3 FGF1 PDE10A FMO1 RHOJ NCKAP5L NLGN4X CCL14 PCDHB3 DPT CDH19 IL17B CYYR1 POPDC1 GLIS2 SCN3B NOTCH2 DHH AP3B2 CTHRC1 NKAPL FGL2 MSRB3 GABARAPL1 DTX3 KCTD12 SHISAL1 TNFSF12 RTL5 EFEMP1 ALDH1A3 GPRASP2 SLITRK3 FCGR2B ZCCHC18 CMA1 TMEM35A PTGER3 FERMT2 CLEC11A RAB31 ZBTB4 FBXL22 HSPA12B PRELP ATOH8 ZNF671 ITGA9 PRPH2 NPTX1 FXYD6 KERA IGFBP7 PLP1 MEOX1 PCDHB12 DACT1 YPEL4 NTNG2 SVIL CITED2 C1RL RILPL1 ANK2 ZNF135 FKBP7 SYT11 NHSL2 GNB4 FHL3 SLC12A4 PIP4K2A CCIN CD109 FRMD6 NLGN2 ST8SIA2 MFGE8 VCL ASPA PDGFRL TRPC1 MYOCD EPM2A TBX18 ADAMTS8 DZIP1 ANKRD65 LGI4 ADGRD1 PAK3 CCL21 BMPER DNAJC18 PRDM8 ABCA8 NGFR PCDHGA2 PPP1R12B SRPX2 MAN1C1 POMC TRO FNDC5 FMO2 RNF150 LPAR1 GLRB GLIPR1 VIM CALHM2 BCL6B NRP2 ZNF662 KCNA1 ACTA2 FGF2 PRDM6 CHL1 ADCYAP1R1 PRRG3 CHN1 MYLK PLXDC2 SCARA3 DLG2 ATP10A UCHL1 LHFPL6 ZEB2 ISM1 SCN2B CPED1 GALNT17 IRAG1 MYOZ3 ADGRB2 CCN4 ZNF385D HRC MAF ITIH5 AFF3 NTNG1 CILP HHIPL1 DMGDH C7 RFTN1 BMP3 SV2B NBEA ADCY5 TMEM74 JAZF1 PHYHIP LAMC1 MID2 ZIK1 MPPED2 TMEM108 SCN7A RNLS KLHDC8B GNAO1 ARSI KCNIP1 GALNT13 COL6A2 CCN3 ARMCX2 ADAMTS10 ADAMTSL3 ELN SPSB1 CHODL GPR146 BMERB1 LRRN4CL RAB23 TXLNB TDRP PRRX1 WIPF1 MAGEH1 TRAM1L1 RAMP2 NAV3 FAXC CERCAM DPYSL5 LRRTM1 SH3BP5 SGCG TBCEL SPSB4 BHMT2 MAPK10 TRIM61 ENTPD1 ZFP82 PGR DIXDC1 RFLNB SERPING1 PCDHGA11 PCOLCE PRKD1 ZNF208 FGF5 NAP1L5 MXRA7 IGF2 GALNT16 NNMT SERPINF1 KCNT2 TCEAL7 CNTN1 DOK5 CLDN5 GJC1 PLCXD3 ADCY2 SRPX RSPO2 NRG2 FOXF2 MAP7D1 CCM2L RNF180 AMOTL1 MAMDC2 ITPR1 PRSS23 RYR3 KCNK3 ZNF727 GASK1B ZKSCAN7 ZNF532 ADAMTSL1 HACD4 IGFBP5 RTL8B PABPC4L KLF17 SMPD1 TTC7B SSPN ILK MMP2 CAND2 DMPK GAS7 IQSEC3 PRICKLE1 LDB3 CCDC136 ERC1 MOXD1 LIMS2 COLEC12 TYRP1 CCDC85A CCDC8 BEND5 CADM3 MAP1B IGF1 OSTM1 TENM3 PDE7B APCDD1L S1PR1 PSD NPAS3 CHST10 PNMA8A SIGLEC6 GRPR SLITRK2 PCDHB10 ZNF667 EPHA7 TXNDC15 MEF2C JCAD ARMCX1 GSPT2 INKA2 MEDAG TEAD1 SNCG ISL2 KLF8 NUDT11 CSPG4 PIP4P2 FRMD4A GPX3 FILIP1L TMTC1 P4HA3 LUM TPO BASP1 TSC22D3 VSTM4 PHLDB2 CHRD CYGB CYP1B1 MFRP SLC16A7 VIP PDLIM3 TSPAN2 RAMP3 ALPK3 STON1 NDN TMEM240 MAP1A EDNRA NEGR1 PALM2AKAP2 CYBRD1 THBS4 ARHGEF17 PCDHGC3 TSPAN4 TMEM88 KIAA1614 NGF STING1 LRRC17 ARID5A GPX8 LBH AHNAK2 GPIHBP1 CYRIA BEND6 ITGA7 DES RGMA PCDHB7 LRP1 ARHGAP22 GPR68 NRXN3 PTGDS TMEM121 ANKS1B IFFO1 SLC7A14 NR3C1 OLFML3 CAV1 ARHGEF6 COL5A1 SMIM10 GLIPR2 FLT3LG DLG4 NOG TTYH2 TMEM59L REEP2 SEZ6L SH3BGRL GDF6 SHC4 TGFB1 BEX4 IHO1 ESR1 WDR86 GREM2 KIF17 PIP5K1C P3H3 TAC1 EBF4 SH2D3C STMN2 TMEM273 JPH2 LRRC32 WBP1L PRRT1 CHRDL2 MAP7D3 GLI3 USHBP1 KCNA6 AKAP6 ZSCAN23 TRIM6 FOXP2 CRYBB1 NSMCE3 ADAM19 PCDHGA6 SGTB HSPA2 LARP6 MYADM ITGA1 FZD1 LMOD1 PCDHB5 CNKSR2 TCEAL2 C1S CPEB1 PRKCB ATP8B2 KCTD8 GSN KANK3 RORB STUM CTSG ADRB3 SCHIP1 SELP PHYHD1 THSD1 ANKRD6 ADCY9 VIPR2 COL8A1 MEOX2 TIMP2 PCDHB15 STOM CAVIN1 SLC39A13 MAGEE2 MPP2 PRKAA2 SHISA3 PHF24 PLPP3 DUSP26 PPP2R2B NLGN3 CLIC4 CYP7B1 GALNT15 BHLHE22 FRY TNS2 ID4 ZNF677 INSYN1 ZNF626 CARTPT HAND2 ADAM23 DCAF12L2 SHISA9 KCND2 GPR162 PDE1B OSBPL6 SLC24A3 FXYD1 MXRA8 KLF12 TENM2 JPH4 RASGRP2 PDLIM7 CCDC80 RIMKLB PKD1 AXL RCBTB2 SHISA4 DCHS1 SETBP1 FMOD CES1 EFS PLPPR4 GFRA3 ADH1B FHL1 NEXMIF ZNF582 TRIM9 TMEM100 ZBTB47 TMEM47 PTH1R DCLK1 MORN5 VXN LOXL4 PLN CRTAC1 ZNF471 GJA5 TSHZ2 PCDHGA3 DTX1 TUB CCN2 PENK ARK2C ODAD2 RPRM EDA2R RHBDL3 TSPAN11 MAGEL2 KCTD15 DPYSL4 ARHGEF33 COX7A1 NIPAL4 CPXM2 THPO ZBTB16 RBPMS2 FAM13C CORO2B FBXO32 TMEM132C FGF7 ST6GAL2 FABP4 PDPN CDC42EP3 RASSF8 KCNB1 ABCA6 GNAI1 PPP1R3C SLIT3 TOR1AIP1 MYL9 LRCH2 HTR2A ST6GALNAC6 SEMA4C PLSCR4 TNS1 PLIN4 FAT3 CACNA1C LRRK2 CPQ FILIP1 GSTM5 PTCHD1 CSRP2 PDZRN4 CACNA2D3 RGL1 VEGFB EML1 NFATC4 BAALC ADARB1 LZTS1 NUDT10 EVL ITGBL1 CRISPLD1 UBE2QL1 PLCL1 SFRP1 LRP12 CGNL1 FYN PDE3A CCDC89 SCARF2 EID2B ADCYAP1 TNXB NID1 PLEKHO1 ANTXR1 LSAMP ZNF382 DLC1 GPR176 KCTD10 SDC3 TNN AOX1 ZNF660 ACTN1 PTCH2 STON1-GTF2A1L MRGPRF C1R BARX1 ANOS1 NXN TBXA2R PDE9A ADGRL2 PTPN13 NLGN1 ALDH1A2 RGMB TECTA FBLN7 CACNA2D1 PYGM TPM2 PLA2G4C KCNJ8 FGD1 ADGRB1 GPR135 TBC1D19 MAPK4 MOB3A ZNF853 MLLT11 LPAR4 PARD6G CYSLTR1 DPY19L2 AR CAVIN2 THY1 MMP23B FGF10 GYPC FZD8 GDF1 KCNQ5 ELK3 CASQ2 SH3PXD2A ZFHX4 MKX TGFBI MYCT1 GLT8D2 SLC2A4 THBD TTC28 COL16A1 GIMAP8 COL19A1 RBM24 PDLIM4 MFAP4 FZD4 ZFP92 KLHL38 ZNF843 BGN FAM43B SOBP APOD CRISPLD2 SNX18 PKIA PRG4 SSBP2 ZNF154 CASQ1 AEBP1 THBS1 MEIS1 TWIST2 SFRP4 ABCC9 ZNF25 NFASC FLNC FOXF1 LAMA2 TACR2 VEGFC SSH1 SPARCL1 ADRB2 COL15A1 ZCCHC24 NRIP2 LEPR PI16 MMRN1 SPARC PEBP4 FAM180A CBFA2T3 NR2F1 FAM181B SYNC ZNF570 GPR88 LRRC10B CRYAB CPT1C JHY PCDH9 CYP2U1 ZNF835 ARHGAP31 PCDHGA9 TENM4 CPXM1 AVPR2 SUSD5 TRPS1 SPON1 PHF21A HSD17B14 MMRN2 CC2D2A PRKAR2B RELN RADIL PLPP7 LOC728392 ACTN2 ZEB1 TSPYL5 FAM20C DAB2 ELOVL4 ADAMTS3 DRP2 ERG CPE CCN5 PALLD NKX3-2 SEPTIN5 AVPR1A EFEMP2 TM6SF1 ZFP28 RTN1 PTGIS CHST14 CDH2 GEM PCDHGB4 ADGRA2 ZNF676 SAMD4A QKI LRRN2 PALM NTRK3 TGFB3 GADD45B SNAP91 CTSK COPZ2 TCP11L1 SLITRK5 SMO PTPRM PCDHGB5 TMEM204 NEXN METTL24 LGALS1 CLIP4 RUNX1T1 CD99L2 ADGRB3 WWTR1 CDH23 WSCD2 CFH DIPK2B JAKMIP2 F8 SYNM BEST1 PRX LOX PAPLN RUSC2 EVC2 GLP2R A4GALT CAP2 NCS1 MAP3K12 HDX PCDHGA12 GRIN2A LDLRAD4 EMP3 SCG2 CNN3 C1QTNF4 GUCY1A1 PPM1M FAM171B KCNMA1 CCDC69 OGN PCDHGA7 ATP1B2 FHOD3 BCHE GNG11 CMTM5 NPTX2 CBX6 FZD7 MMP16 DPYSL3 PABPC5 ZSCAN18 MGP ACVRL1 RANBP3L DTNA GPM6B PKD2 SEPTIN6 PRDM5 CSRP1 ARHGEF26 USP51 AP1S2 HSPB8 HOXA4 TCEAL5 HTRA1 WNT9A PIANP ZNF568 EBF3 CNTN2 DOK6 MDFIC PNCK MDGA1 WASF3 SGCA SLIT2 STAT5B RGS9 PCDHB4 RHOQ COL8A2 PTGIR RTL3 CADM2 TUSC3 ADPRH SLITRK4 KCNE4 GIT2 FBXL7 C1QTNF7 VCAM1 VASN PRIMA1 PCDHGA5 S1PR2 SIX2 GIMAP1 PTHLH ANXA6 FAM124B MRC2 HIPK4 HOPX LAMA4 PECAM1 TUBB6 APBB1 CDON NOX4 CALD1 GXYLT2 ATXN1 PEA15 ITGB3 FNBP1 CHST11 SNRPN TAGLN AKT3 PRNP KCNS2 TEK MTCL3 CTSO ST8SIA1 ZNF569 FMN2 PDZD4 LMO3 ECM2 MAP3K3 DCLK2 CHST3 CYTH3 WSCD1 MAGEE1 LURAP1 ZNF454 KIRREL3 EFHD1 CLIP3 SNX29 CAMK1D SGCD SPOCK1 KLF9 KLHL4 TDRD10 NOVA1 CHRM2 SYNPO2 MCAM NSG2 FIBIN SSTR2 SLC9A9 TIE1 ARHGAP20 SFRP2 CLEC14A TPM1 EPHA6 ZNF71 CDK14 SLC8A3 OMD MAGI2 TMEM255A FRRS1L ASXL3 GGT5 PGM5 DYNC1I1 JAM2 CLDN11 KIAA0408 RNF144A PTN NUAK1 RGS22 ARHGEF25 TACR1 SEPTIN4 TCF21 NECAB1 COL3A1 FMNL3 MN1 HSD17B6 CCL19 PLPP1 CD248 COL6A3 DIP2C GPER1 FGF14 SVEP1 ZNF362 SCRG1 TGFB1I1 DYNLT5 ZFPM2 PRKG1 PKIG SEMA3D CACNB2 KCNA5 TMEM130 NAP1L3 GLI1 ANGPTL7 PMP22 MYO5A NEFH GGTA1 DIRAS1 RBMS3 MSC CYB5R3 GJA4 TMEM91 RASD2 EVC AMPH COL14A1 CH25H RAB12 P2RY14 DGKI PPP1R1A FAM110D EPDR1 LTBP3 ZNF521 COL6A1 MYH10 PTPRN HMCN1 NREP MCC CHST7 PLAC9 CTDSP2 RCN3 ASPN SOX17 CACNA1H SPART CCDC102A FAM162B GPRASP1 RGS7BP ARHGEF15 BACH2 TCEAL3 ITPKB FOXN3 SLC45A1 RND2 RNF217 ZNF385B LGI2 SYT15 PTPRD LIX1L FBXO10 MAFB KL GLI2 CMTM3 PBX3 ARMC9 NATD1 ATP6V1G2 CLIC2 CNR1 VSTM2L PDGFRB EHD2 HEG1 SKI HVCN1 GRID1 C1QTNF2 SH3RF3 NR2F2 SH3PXD2B WNK3 TNC NACAD NEFL AZIN2 CNRIP1 SCN9A PALMD TIPE3 SULF1 CTF1 MYOC LRRC4C HSPB7 CNTN4 SMIM10L2B SLC35F1 NRXN2 VGLL3 NCALD CRMP1 GFPT2 DNAJB5 BICC1 C1QTNF3 FTO CHRNA3 PCDHGB6 CRTC3 PNMA8B LMCD1 CDO1 BNC2

Column: Table_5.XLSX-FINAL_LIST-Gene_Name; Table_5.XLSX-FINAL_LIST-ENSEMBL_ID; Table_5.XLSX-FINAL_LIST-HGNC
Caption: first retrieved since genes correlating with FZD7 expression had low correlation values (219 genes; **Supplementary Table 5**)  Click here for additional data file
Genes (275): PABPC5 FSTL1 KCNE4 DCLK2 FIBIN GGT5 ANGPTL1 PTGER3 MGP GHR ARHGAP20 FBLN1 LAYN PNMA8A IGFBP4 NHSL2 FRMD6 PKD2 ZBTB47 GDF6 RGMA EML1 PODN SRPX ADGRD1 KIAA1614 AR AGTR1 AEBP1 PDE1A SFRP4 MFAP5 RNF150 CDC42EP3 METTL24 DLG4 NRK FOXP2 JAM2 FAM43B NUDT10 HSPB8 HHIPL1 FEZ1 CNTNAP1 EFEMP2 RUNX1T1 CNN1 FGF7 RNF217 CADM3 PDZD4 KCNMA1 CLMP MSRB3 VSTM4 HSPB7 JPH2 LAMA2 BNC2 BARX1 MAP1A HSPB2 TIPE3 CAND2 FBLN5 NXPH3 PCDHGA3 SLIT2 FGFR1 EMILIN1 SCRG1 LHFPL6 CPEB1 HTR2A ISLR OLFML3 SALL2 CCDC80 CPE ACTA2 PRICKLE1 TMEM47 RASSF8 PDE3A GLI1 PCDHGA2 TRO ZFHX4 JAM3 LGI2 TCEAL2 GUCY1B1 KANK2 FERMT2 PGR ADAM23 NACAD FHL1 GPR162 DCLK1 PCDH9 TMEM35A ENOX1 RBPMS2 C1S CRYAB FAT3 SSC5D RECK MXRA8 CALD1 PALM PGM5 GLT8D2 IRAG1 PLPP7 PALLD APBB1 MOXD1 ABCC9 TAGLN MFAP4 DPYSL3 STON1 TUBB6 SERPING1 OLFML1 PRKD1 MRGPRF GAS1 CAVIN1 CNRIP1 FLRT2 DACT3 ANK2 REEP2 PDZRN3 COL6A2 COL8A2 CCDC8 TIMP3 PRKG1 RERG DZIP1 THBS4 DNAJB5 EFS SCARF2 TGFB1I1 SH3RF3 SCN2B PTGIS GRIK5 ADCY5 FXYD6 MAPK10 CHRD DCN ADCY2 TNS1 DACT1 AOC3 IGFBP5 RTL5 VEGFC PLN COPZ2 KCNJ8 ELOVL4 GUCY1A1 TMEM119 MEOX2 NRP2 ARMH4 HAND2 HSPB6 COLEC12 ADGRA2 GXYLT2 SYDE1 PKNOX2 PNMA8B PCDHGA12 CPXM2 CYP1B1 MRAS LRCH2 ST6GALNAC5 BEND6 AMOTL1 PHLDB2 MCC INSYN1 OMD MEIS3 FLNA ZNF521 RAB31 ZFPM2 PCDHGB7 TGFB3 LMOD1 ISM1 RSPO3 COL8A1 GPRASP1 CRISPLD2 NAP1L3 BOC PDZRN4 CSDC2 TCEAL7 ZDHHC15 RSPO1 FBXL7 PEG3 C1R NECAB1 ZNF135 MXRA7 PRICKLE2 TWIST2 GREM1 GFPT2 ARMCX2 HIC1 ZCCHC24 ARMCX1 ZNF423 KLHL38 EDNRA POPDC1 ADAM33 FAM180A MYLK SYT11 MARVELD1 TIMP2 RTL8B MYL9 PSD MAP3K12 INMT ARHGEF25 NDN TSHZ3 LRRN4CL SERPINF1 ATP8B2 FBLN2 GLI3 CLIP3 NFATC4 PRELP CDO1 LIMS2 C14orf132 EVC TUBA1A MAP6 SLC22A17 LTBP1 MPDZ BHMT2 PLXNA4 GNAO1 TUB SGCD AKT3 EFEMP1 MN1 DDR2 CDH11 PDLIM3

Column: Table_6.XLSX-ROR2_HIGH-Correlated_Protein
Caption: positively correlated with FZD7 expression, while 29 proteins were positively correlated with ROR2 expression (**Supplementary Table 6**)  Click here for additional data file
Genes (21): AKT3 CDH2 CCND1 AKT2 RICTOR PXN PEA15 COL6A1 MYH11 CDKN1A WWTR1 MS4A1 CAV1 RPTOR AKT1 ACVRL1 KIT HSPA1A DVL3 AR PRKCA

Column: Table_6.XLSX-ROR2_LOW-Correlated_Protein
Caption: positively correlated with FZD7 expression, while 29 proteins were positively correlated with ROR2 expression (**Supplementary Table 6**)  Click here for additional data file
Genes (15): CCNB1 ACACA BIRC2 ADAR MSH2 FASN CASP3 CLDN7 EIF4E SRC FOXM1 EIF4EBP1 CTNNA1 SMAD1 PCNA

Column: Table_1.XLSX-S1_Table-Unnamed_1
Caption: gene signatures and immune infiltration or EMT, respectively. The markers employed are listed in **Supplementary Table 1**  Click here for additional data file
Genes (69): KRT19 OCLN CXCL10 GSC TFPI2 FN1 SOCS1 CD14 SERPINE1 COL3A1 CAV2 IGFBP4 TSPO CDH2 DSP MSR1 TCF4 MSN SNAI2 VIM RGS2 CD163 TIMP1 ITGA5 VPS13A SNAI1 TSPAN13 TMEM132A ROS1 IL6 FGFBP1 MMP2 SPP1 IL1RN MRC1 COL1A2 VSIG4 GNG11 BMP1 COL5A2 ITGAV MS4A4A NUDT13 MMP9 IL10 MST1R KRT5 CD36 CAMK2N1 CXCL12 DESI1 SPARC MMP3 IRF5 CSF1R FOXC2 VCAN AHNAK ZEB1 STEAP1 TWIST1 CD86 CCR7 KRT6A S100A4 SNAI3 CDH1 CALD1 CTNNB1
